Gene lists read by software from the paper's tables and supplementary files (Rummagene). Names were converted to human gene symbols, whatever the organism studied; row order is not kept.

Genes (39): RPS14, RPS15A, RPL29, RPS23, RPL8, RPS2, NUCLEOLIN, RPL27, RPS7, RPLP1, RPL23A, RPL26, RPS18, S100A6, H4C1, HSPA2, FBXL6, RPL13, RPL7, RPS25, VIM, RPS6, SKP1, RPS28, RPS16, ATP1A3, RPL4, RPS8, BARD1, YBX1, RPS3, HNRNPU, RPL30, RPL19, DZIP1, CFL1, RPLP0, RPL6, YWHAZ
Column: mmc1.pdf-0-Unnamed_1; mmc2.pdf-18-Unnamed_1

Paper: PMC13710693
